Source: Rummagene, which extracts columns of genes from supplementary tables. Genes are given as human symbols even where the study used another organism, and not in the table's order.

Genes (6): GFPT1 GFPT2 GPX4 NR3C1 PGM3 UBAP1
Column: research.0809.f1.pdf-0-Name

Paper: PMC12308066
